Paper: PMC10107240 (part 3 of 8)
Gene lists read by software from the paper's tables and supplementary files (Rummagene). Names were converted to human gene symbols, whatever the organism studied; row order is not kept.

Column: JMV-95-0-s001.xlsx-Table_S2-Unnamed_10
Caption: from patients with COVID‐19, published between December 2019 and January 2021 (Supporting Information: Table **Si**)  Supporting information  Click here for additional data file
Genes (1099): A2ML1, AANAT, ABCA1, ABHD5, ABLIM3, ABTB1, ABTB2, ACOD1, ACSL1, ACSL4, ACTB, ACTR3, ADAM19, ADAM8, ADAMTS2, ADAMTSL4, ADCY3, ADCY7, ADGRE1, ADGRE2, ADGRE3, ADGRE5, ADGRG3, ADM, ADORA2A, ADRA2B, ADRB3, AFF2, AGAP2, AGTPBP1, AGXT, AIF1L, ALDH1A2, ALOX5, ALOX5AP, ALPL, AMDHD2, AMPD2, AMPD3, ANKRD22, ANTXR2, ANXA2R, AOAH, AP5B1, APBB1IP, APH1B, APLP1, APOA2, APOBEC3A, APOBEC3B, APOBR, AQP9, AREG, ARG1, ARHGAP15, ARHGAP26, ARHGAP31, ARHGAP9, ARHGEF40, ARID5A, ARL11, ARL5B, ARRB2, ASAP1, ASGR1, ASPRV1, ASTL, ATF3, ATG16L2, ATG2A, ATG3, ATG7, ATP11B, ATP2B1, ATP6V1B2, B3GNT6, B3GNT8, BACH1, BATF2, BAZ1A, BBC3, BCDIN3D, BCL2A1, BCL3, BCL6, BEND2, BEST1, BID, BIN2, BIRC5, BMP6, BST1, BTBD19, BTG2, BTK, BTNL8, C10orf105, C13orf42, C17orf107, C19orf38, C1QTNF7, C1orf162, C3AR1, C5AR1, C5AR2, C5orf58, C9orf153, CA4, CACNA1E, CACNG2, CADM2, CALHM6, CAMK1G, CAMK2B, CAMK2N1, CAMKK2, CAPN14, CARD10, CARD16, CARD19, CASP1, CASP4, CASP5, CASS4, CBARP, CCDC141, CCDC154, CCDC71L, CCIN, CCL18, CCL2, CCL20, CCL3, CCL3L1, CCL4, CCL4L2, CCL5, CCN4, CCNJL, CCNL1, CCR1, CCR2, CCR5, CCRL2, CD14, CD163L1, CD177, CD247, CD274, CD300A, CD300E, CD300LB, CD300LD, CD300LF, CD44, CD48, CD53, CD55, CD68, CD69, CD7, CD80, CD83, CD84, CD86, CD8B, CD93, CDA, CDC42EP2, CDC42EP3, CDH23, CDH4, CDKN2D, CDYL2, CEACAM1, CEACAM3, CEACAM4, CEBPB, CELF2, CEMIP, CENPU, CEP295NL, CEP68, CETP, CFD, CFLAR, CGAS, CGB7, CHAC1, CHI3L1, CHRNA10, CHRNA2, CHRNB2, CHRNE, CHST1, CHST15, CHST5, CHST7, CISH, CLCN7, CLEC10A, CLEC1A, CLEC4A, CLEC4D, CLEC4E, CLEC7A, CLEC9A, CLIC3, CMTM1, CNFN, CNGB1, CNN2, COL18A1, COL4A2, COL6A3, COTL1, COXFA4L3, CR1, CRCT1, CREB5, CREM, CRISP3, CRNN, CRYBG2, CSF1, CSF2RB, CSF3, CSF3R, CSGALNACT1, CSGALNACT2, CSNK1A1L, CSRNP1, CST7, CTDSP1, CTLA4, CTSL, CXCL16, CXCL2, CXCL3, CXCL5, CXCL8, CXCR1, CXCR2, CXCR3, CXCR4, CXorf65, CYBB, CYP1B1, CYP21A2, CYREN, CYRIA, CYRIB, CYSRT1, CYTH4, CYTIP, DCHS1, DCUN1D3, DCX, DDX39A, DDX60L, DEFB4A, DENND3, DENND5A, DGAT2, DHH, DLL4, DLX6, DMBX1, DMXL2, DNAH17, DNAJB1, DNAJC25-GNG10, DOCK11, DOCK2, DOCK4, DOCK8, DOK3, DOT1L, DPPA5, DRAXIN, DSC2, DSE, DSG3, DUSP1, DUSP2, DUSP5, DUSP6, DYSF, EBI3, ECE1, ECM1, EDEM1, EDN1, EDNRB, EGR1, EGR2, EGR3, EHBP1L1, EHD1, EID3, ELF4, ELL, EMILIN2, EMP1, EMP3, EMX2, ENPP2, EPB41L3, EPG5, EPHX3, EPOP, EREG, ERN1, ETS2, EVI2B, F13A1, FAM110B, FAM171A2, FAM184B, FAM209A, FAM20C, FAM53C, FAM9B, FAP, FASLG, FBXO40, FCAR, FCER1G, FCER2, FCGR1A, FCGR2A, FCGR2B, FCGR3A, FCGR3B, FCN1, FERMT3, FFAR1, FFAR2, FGD3, FGD4, FGR, FHL3, FLG, FLNA, FLOT1, FMNL1, FNDC3B, FNIP2, FOS, FOSL1, FOSL2, FPR1, FPR2, FTH1, FTL, FURIN, FUT7, FYB1, G0S2, G6PC1, GAB2, GAB3, GADD45B, GALK1, GARIN2, GARIN4, GAS7, GASK1B, GBGT1, GBP1, GBP2, GBP4, GBP5, GCA, GCH1, GCM1, GCNT7, GGTLC2, GHSR, GIMAP4, GK, GK3, GLA, GLIPR1, GLT1D1, GLYATL1, GNA13, GNAT2, GNG10, GNG2, GNLY, GP1BA, GP5, GPBAR1, GPCPD1, GPR132, GPR141, GPR27, GPR65, GPR84, GPR85, GPSM3, GPX3, GRAMD1A, GRIN2A, GRINA, GRM3, GSTO2, GSTT4, GTPBP1, GYG1, GYPC, GYS1, GZMA, GZMB, H3C8, HAL, HAMP, HAPLN3, HAS1, HAVCR2, HBA1, HBEGF, HCAR2, HCAR3, HCK, HDAC4, HELB, HELZ2, HEPHL1, HERC5, HES4, HIC1, HIF1A, HIP1, HK2, HK3, HLX, HMOX1, HOPX, HPCA, HPCAL1, HPN, HPSE, HRH1, HRH2, HRNR, HS3ST3B1, HSD11B1, HSD11B2, HSFY1, HSPA1A, HSPA1B, HSPA6, HSPB8, ICAM1, ICAM3, ICAM4, ICAM5, ICOS, IER2, IER3, IER5, IFI30, IFIH1, IFIT2, IFITM2, IFNG, IFNGR2, IFNK, IFRD1, IGF2BP1, IGF2R, IGSF6, IL10, IL10RA, IL17C, IL17RA, IL17REL, IL18R1, IL18RAP, IL1A, IL1B, IL1R1, IL1R2, IL1RN, IL23A, IL27, IL2RA, IL2RG, IL33R, IL36A, IL36R, IL36RN, IL3RA, IL4I1, IL4R, IL6, IL6R, INHBA, INHBE, INPP5A, INSYN2B, IRAK2, IRAK3, IRF1, IRF7, IRS2, ITGA5, ITGA7, ITGAD, ITGAM, ITGAX, ITGB2, ITIH3, ITPRIP, IVNS1ABP, JAK3, JAKMIP1, JAML, JOSD1, JUNB, KATNBL1, KCNAB2, KCND1, KCNH7, KCNJ15, KCNJ2, KCNK7, KCNMA1, KCNN2, KCNS1, KIRREL3, KLF2, KLF6, KLF7, KLK13, KLK6, KLK7, KPTN, KRT13, KRT14, KRT16, KRT4, KRT6A, KRT78, KY, KYNU, LAIR1, LAMB3, LAPTM5, LASP1NB, LAT, LAT2, LCP1, LCP2, LCT, LDLRAD3, LHFPL2, LIF, LILRA1, LILRA2, LILRA5, LILRA6, LILRB1, LILRB2, LILRB3, LILRB4, LILRB5, LIMK2, LIN7A, LINGO3, LIPA, LIPC, LIPN, LITAF, LMNB1, LMTK1, LPAR2, LPCAT1, LPCAT2, LRFN1, LRG1, LRRC25, LRRC70, LRRC8C, LRRK2, LSMEM1, LSP1, LST1, LY6G6C, LY96, LYN, LYZ, LZTS1, MAFA, MAFB, MAP2K3, MAP3K11, MAP4K4, MAPK13, MAPKAPK2, MARCKS, MBOAT7, MBP, MCEMP1, MCF2L2, MCHR2, MCL1, MCOLN1, MCTP1, MCTP2, MEFV, METRNL, MGAM, MGAM2, MGAT1, MINAR2, MKI67, MKNK1, MLKL, MLLT3, MMP12, MMP19, MMP25, MMP9, MNDA, MPO, MPP1, MRC1, MROH6, MS4A14, MSN, MSRB1, MSX1, MUC2, MUC21, MUC22, MUC7, MXD1, MYADM, MYBPC3, MYH9, MYO1F, MYO1G, MYZAP, N4BP1, NADK, NAIP, NAMPT, NBN, NCCRP1, NCF1, NCF2, NCF4, NCR1, NDRG1, NECAB2, NEDD9, NEIL3, NFAM1, NFE2, NFE2L3, NFIL3, NFKB1, NFKB2, NFKBIA, NFKBID, NFKBIE, NFKBIZ, NHLH1, NIBAN1, NINJ1, NIPAL4, NKG7, NLRC4, NLRP12, NLRP3, NLRP6, NOD2, NOTCH1, NPB, NPHS1, NPL, NR1I3, NR4A3, NRROS, NSMAF, NUP210L, OLFML2B, OLR1, OPA3, OR2B11, OSCAR, OSGIN2, OSM, OTUD6A, P2RX1, P2RX4, P2RX7, P2RY13, P2RY14, PACSIN2, PADI1, PADI2, PADI4, PAG1, PAK3, PATL1, PCDH11Y, PCDHB9, PDCD1, PDCD1LG2, PDE2A, PDE3B, PDE4B, PDGFRB, PDLIM7, PEAK3, PELI1, PFKFB3, PGGHG, PGLYRP1, PGS1, PHACTR1, PHLDA1, PHOSPHO1, PI3, PICALM, PIK3AP1, PIK3IP1, PIK3R5, PIK3R6, PILRA, PIM1, PIM3, PITPNA, PLA2G7, PLAGL1, PLAU, PLAUR, PLB1, PLEK, PLEKHG2, PLEKHG6, PLEKHO2, PLIN2, PLIN4, PLK3, PLSCR2, PLXDC2, PLXNC1, PMP22, PNLDC1, PNPLA1, PNPLA8, PNRC1, POU3F1, PPARA, PPCDC, PPIF, PPM1N, PPP1R15A, PPP1R15B, PPP1R18, PPP1R3B, PPP1R3C, PPP2R2C, PRDM1, PRDM8, PREX1, PRF1, PRKCB, PRKCG, PRKCH, PRKCQ, PRLHR, PRLR, PRMT2IP, PROK2, PRSS27, PRX, PSD, PSTPIP2, PTAFR, PTGS2, PTK2B, PTP4A3, PTPN12, PTPRC, PTPRE, PTPRJ, PTX3, QPCT, R3HDM4, RAB20, RAB21, RAB39A, RAB3IL1, RAB8B, RAC2, RADIL, RALGDS, RASGRP4, RASSF2, RASSF4, RASSF5, RELB, RELT, REXO5, RFLNB, RGL4, RGPD2, RGS2, RHBDF2, RHCG, RHOG, RHOH, RIC8B, RILPL2, RIN3, RIPK2, RIPOR2, RIPOR3, RMI2, RNASE7, RND1, RNF144B, RNF149, RNF175, RNF19B, RNF213, RNF222, RNF24, RNF39, RPGRIP1, RSAD2, RTP2, RUBCNL, RUNX3, S100A12, S100A7, S100A8, S100A9, S1PR4, SAG, SAMSN1, SBNO2, SBSN, SCAND3, SCARF1, SCEL, SCN1B, SCN2A, SDC3, SDCBP, SDS, SECTM1, SELL, SELPLG, SEMA6B, SEMA7A, SEPTIN14, SERPINA1, SERPINB1, SERPINB9, SERPING1, SEZ6, SGTB, SH2B2, SH2D3C, SH3BP2, SHE, SHKBP1, SHOC1, SIGLEC10, SIGLEC14, SIGLEC5, SIGLEC7, SIGLEC9, SIM2, SIPA1, SIPA1L2, SIRPA, SIRPB1, SIRPB2, SIRPG, SKA1, SKA3, SKAP2, SKI, SLA, SLA2, SLAMF1, SLAMF7, SLAMF8, SLC11A1, SLC12A1, SLC12A6, SLC15A3, SLC15A4, SLC16A10, SLC16A3, SLC19A1, SLC1A3, SLC22A13, SLC22A14, SLC24A2, SLC25A13, SLC25A37, SLC25A47, SLC26A11, SLC2A14, SLC2A3, SLC2A6, SLC30A3, SLC31A2, SLC36A3, SLC39A8, SLC43A2, SLC43A3, SLC45A4, SLC7A11, SLC7A5, SLC7A7, SLC8A1, SLC9A8, SLCO3A1, SLCO4A1, SNN, SNPH, SNTG2, SNX10, SNX11, SNX20, SNX32, SOCS1, SOCS3, SOD2, SORL1, SP140, SPACA7, SPAG9, SPHK1, SPI1, SPINK1, SPINK5, SPINK7, SPN, SPNS2, SPP1, SPRR1A, SPRR1B, SPRR2A, SPRR2D, SPRR2E, SPRR3, SRGN, SRPK1, SRSF12, SSTR3, ST3GAL1, ST3GAL2, STAT3, STAT4, STAT5A, STAT5B, STK10, STX11, STX3, SUCNR1, SUN2, SUSD6, SWT1, SYNC, SYT11, SYT14, TAFA2, TAGAP, TANK, TAP1, TAP2, TAS1R1, TASL, TBC1D2, TBX21, TBXAS1, TDRD9, TECPR2, TEDDM1, TENM1, TENT5B, TFE3, TFEC, TG, TGFB1, TGFBI, THBD, THBS1, THEMIS2, TICAM1, TIFA, TIMP1, TIMP2, TKTL1, TLDC2, TLE3, TLN1, TLR1, TLR2, TLR4, TLR8, TMCC3, TMEM121B, TMEM140, TMEM158, TMEM185B, TMEM273, TMEM52B, TMEM71, TMEM88, TMPRSS11B, TMPRSS11E, TNF, TNFAIP2, TNFAIP3, TNFAIP6, TNFRSF10C, TNFRSF10D, TNFRSF1A, TNFRSF1B, TNFRSF8, TNFRSF9, TNFSF14, TNFSF15, TNIP1, TNIP3, TNS3, TOM1, TOMM40L, TPM4, TRAF1, TREM1, TREML2, TREML4, TRIB1, TRIB3, TRIM25, TRIM69, TRPM2, TSC22D3, TSPAN16, TUBA4A, TUBB6, TULP2, TYROBP, UBAP1, UBE2B, UBE2D1, UNC5A, UPB1, UPP1, USP15, USP32, VAV1, VCAN, VIM, VMP1, VNN1, VNN2, VSIG10L, VSIG4, VSIR, WARS1, WAS, WDFY3, WIPF1, WNT3, WSB1, XPO6, XRN1, YBX2, YIPF4, ZBP1, ZC3H12A, ZC3H3, ZC3HAV1, ZDHHC18, ZDHHC19, ZEB2, ZFP36, ZMIZ1, ZNF267, ZNF438, ZNF442, ZNF467, ZNF843, ZSWIM4, ZYX

Column: JMV-95-0-s001.xlsx-Table_S2-Unnamed_11
Caption: from patients with COVID‐19, published between December 2019 and January 2021 (Supporting Information: Table **Si**)  Supporting information  Click here for additional data file
Genes (624): AADAC, ABCA4, ABCB4, ABCC6, ACOX2, ADAMTS12, ADAMTS3, ADGB, ADGRL3, ADH6, ADH7, ADPRHL1, AGR3, AJAP1, AKAP14, AKAP6, AKR1C3, ALOX15, AMACR, ANG, ANGPTL3, ANGPTL5, ANKDD1B, ANKRD18A, ANKRD31, ANKRD66, ANOS1, AOX1, APOBEC4, APOD, ARL6, ARMC3, ARX, ASCL3, ASIC1, ATP2A1, ATP5IF1, B9D1, BANK1, BBS12, BDNF, BEND5, BEX3, BICC1, BMP7, BOC, BOLL, BORCS7, BTG4, BTNL9, C11orf52, C11orf97, C12orf75, C14orf39, C16orf89, C19orf18, C1QTNF5, C1QTNF8, C1orf141, C1orf87, C20orf96, C22orf15, C2orf81, C6orf118, C6orf52, C7orf57, CABCOCO1, CACNA1B, CACNA1C, CACNA2D1, CACNG6, CALML4, CAPS, CAPSL, CASKIN1, CATSPERD, CATSPERE, CATSPERT, CBLN2, CCDC112, CCDC138, CCDC170, CCDC178, CCDC181, CCDC190, CCDC33, CCDC34, CCDC81, CCDC89, CCL14, CCL15, CCL17, CCNB3, CD200R1L, CDH12, CDK20, CDNF, CENPS, CES1, CETN2, CFAP107, CFAP126, CFAP141, CFAP144, CFAP206, CFAP20DC, CFAP263, CFAP276, CFAP300, CFAP418, CFAP47, CFAP52, CFAP53, CFAP57, CFAP58, CFAP70, CFAP73, CFAP90, CFAP95, CFAP96, CH25H, CHST9, CIB2, CIBAR2, CIMAP3, CIMIP1, CIMIP2B, CIMIP6, CLDN8, CLGN, CLXN, CMBL, CNGA3, CNGA4, CNTN1, CNTN4, CNTN5, CNTNAP5, COA3, COL12A1, COL16A1, COL20A1, COL21A1, COL4A3, COL4A4, COL4A6, COL6A1, COPRS, COPS9, CORO2B, COX7A1, CRACD, CRIP1, CRISPLD1, CSRNP3, CTAGE4, CTNNA2, CTNNAL1, CTXN1, CWH43, CXXC4, CYB5A, CYGB, CYP11A1, CYP2A13, CYP2C18, CYP2C8, CYP39A1, DAB1, DCDC2, DCDC2B, DDO, DGCR6, DLX4, DMRT2, DNAAF19, DNAAF6, DNAAF8, DNAI4, DNAI7, DNER, DNPH1, DPCD, DPM3, DPYS, DPYSL3, DRC11, DRC8, DRD2, DTHD1, DUSP19, DYDC1, DYNC2I2, DYNC2LI1, DYNLL1, DYNLRB2, DYNLT2B, DYNLT5, EBF3, ECRG4, ECT2L, EFCAB10, EFHB, EFHC2, EGFL6, ELF5, EML5, ENAM, ENKUR, ENO4, ENPP3, ENPP5, ENTREP1, EPHX1, ERBB4, ERICH2, ERICH3, ERICH5, ESR1, EVA1A, FABP6, FAIM2, FAM107A, FAM13C, FAM174A, FAM184A, FAM187A, FAM216B, FAM217A, FAM229B, FAM241B, FAM81B, FAM90A1, FASTKD3, FAT2, FAT4, FBXO36, FBXW9, FGF14, FGF23, FHOD3, FILIP1, FMN2, FMO4, FOXI2, FPGT-TNNI3K, FSIP1, FXYD1, FZD6, GABRB2, GAD2, GAS2, GIPC2, GJB5, GLI3, GLRB, GLS2, GNA14, GON7, GPC4, GPM6B, GPR156, GRM5, GRM7, GSTA1, GSTA2, GSTA3, GSTT2B, HEPACAM, HEPACAM2, HEY1, HEY2, HHLA2, HIBADH, HINT2, HMGN3, HMGN5, HOATZ, HS3ST6, HSD17B13, HSD17B3, HSD17B8, IFI27, IFT25, IFT27, IFT57, IFTAP, IGFBP2, IGFBP5, IGFBP7, IGLL5, IGSF3, IL17D, IL5RA, INHBB, INMT, IQUB, ISLR, JAM3, JCHAIN, KCNA1, KCNIP4, KCNRG, KCTD15, KIF9, KLHDC8A, KLHDC9, KLHL13, KLHL14, KLHL23, KLHL41, LARP6, LCA5, LGR6, LKAAEAR1, LMCD1, LPAR3, LPAR4, LRP1B, LRRC10B, LRRC23, LRRC61, LRRC73, LRRIQ1, LRRIQ3, LY6H, MAGI2, MAOB, MAP1B, MAP2, MAP3K19, MAP6, MAP9, MARCHF10, MB, MDH1B, MED31, MEGF10, MEIG1, METAP1D, MFAP2, MICU3, MIPEP, MKX, MLF1, MMP28, MOBP, MORN2, MORN4, MORN5, MROH9, MRPL41, MS4A1, MS4A8, MSMB, MT3, MTARC2, MTLN, MTTP, MUC15, MYCT1, MYRIP, NAT14, NBEA, NCAM2, NCS1, NDN, NDNF, NDUFC2-KCTD14, NEXMIF, NGFR, NLRP14, NME5, NME9, NPHP1, NPIPA3, NR2E1, NR2F1, NRCAM, NRSN1, NTRK2, NTS, NUCB2, NUDT12, NUP62CL, NXF2B, NXF3, ODAD3, OMG, OR2T10, OVCH2, OVGP1, OVOL2, PALM3, PALMD, PAPPA, PAX5, PCDH19, PCDH7, PCDHA5, PCSK1N, PCSK5, PCYT1B, PDE1A, PDE8B, PDGFD, PET117, PEX5L, PGRMC1, PHGDH, PHYHIPL, PIERCE1, PIH1D2, PKHD1L1, PKIB, PKIG, PLAAT2, PLAG1, PLCH1, PLEKHB1, PLLP, PMFBP1, POMGNT2, POSTN, POU2AF1, POU2AF3, PPIL6, PPP1R14C, PPP1R42, PPP4R4, PRCD, PRDM6, PRDX5, PRKD1, PRMT7, PROS1, PRR15, PRR18, PRRG3, PSG2, PTGFR, PTN, RAB6B, RAMP1, RAPGEF4, RARRES2, RASGRF1, RASSF10, RBM24, RBP2, REM1, RGS4, RGS5, RIBC1, RIDA, RIMBP2, RNF128, ROM1, ROPN1B, ROPN1L, RORB, RRAD, RSPH1, RSPH10B2, RSPH4A, RSPH9, RUNX1T1, RYR3, S100A13, SACK1A, SALL2, SAMD13, SAXO2, SAXO4, SCARF2, SCGB1A1, SCGB2A1, SCGB2B2, SEC14L3, SEC14L5, SEPTIN5, SERP2, SERPINI2, SGCB, SHC3, SHISA6, SLC12A5, SLC16A9, SLC22A16, SLC22A17, SLC23A1, SLC25A27, SLC25A36, SLC26A7, SLC27A2, SLC6A13, SLC6A15, SLC7A2, SLC9C2, SLITRK2, SLPI, SMARCA1, SMIM19, SMIM22, SNAI2, SNCA, SNTN, SNX7, SOD1, SOHLH2, SOWAHA, SOX6, SPA17, SPAG16, SPAG6, SPATA18, SPATA33, SPATA4, SPEF1, SPIN2B, SPMIP6, SRD5A2, SRRM3, STOML3, STOX1, STXBP5L, SUSD4, TACR1, TBCE, TBX18, TCEAL1, TCP11X1, TDRP, TEKT1, TEKT3, TENM2, TEX26, THAP10, THBS4, THEM5, TIGD4, TIMP4, TLCD4-RWDD3, TLL1, TMEM121, TMEM128, TMEM14A, TMEM14C, TMEM190, TMEM213, TMEM231, TMEM232, TMEM35B, TMEM37, TMEM47, TMEM61, TMEM9, TMPRSS5, TMT1A, TNC, TNFRSF19, TP63, TPPP3, TRIP13, TRIT1, TRMT10A, TRO, TSPAN19, TSSK1B, TSTD1, TTC12, TTC29, TUB, TUBA3D, TUBB4B, TVP23C-CDRT4, TXLNB, TXNRD3, UBXN10, UCN3, UGT1A3, UGT1A4, UGT1A5, UGT1A6, UGT1A8, UGT2A1, UGT2A2, UMODL1, USH1C, USH2A, USP2, USP51, VSTM2L, VWA3B, VWDE, WDR35, WDR38, WDR49, WDR54, WDR74, WFDC6, WNT3A, WNT5B, WNT9A, ZBBX, ZC2HC1A, ZFP2, ZIK1, ZMYND10, ZMYND12, ZNF112, ZNF214, ZNF226, ZNF229, ZNF30, ZNF415, ZNF474, ZNF559-ZNF177, ZNF711, ZNF749, ZNF853, ZSCAN1, ZSCAN23, ZSWIM5

Column: JMV-95-0-s001.xlsx-Table_S2-Unnamed_13
Caption: from patients with COVID‐19, published between December 2019 and January 2021 (Supporting Information: Table **Si**)  Supporting information  Click here for additional data file
Genes (366): ABHD5, ABTB1, ACSL1, ADAMTSL4, ADGRE1, ADGRE2, ADGRE3, ADGRG3, ADM, ADORA2A, ADRB3, AFF2, AIF1L, ALDH1A2, ALOX15B, ALOX5, ALOX5AP, ALPL, AMPD2, ANPEP, APOA2, AQP9, AREG, ARG1, ARHGAP26, ARHGEF40, ARRB2, ASPRV1, ATG2A, ATOH8, ATP2B1, BCL2A1, BCL6, BEST1, BMP6, BTBD19, BTG2, BTNL8, C17orf107, C5AR1, C5AR2, C5orf58, C9orf153, CA4, CAMK1G, CAMK2N1, CASS4, CCL20, CCL3L1, CCRL2, CD163L1, CD207, CD44, CD55, CD93, CDC42EP2, CDC42EP3, CEACAM4, CEBPB, CENPU, CEP295NL, CHI3L1, CHIT1, CHRNE, CHSY1, CLEC1A, CLEC4D, CLEC4E, CNFN, CNNM1, COL4A2, CR1, CREB5, CRISP3, CSF3R, CSGALNACT1, CSNK1A1L, CSRNP1, CST7, CTDSP1, CXCL3, CXCL5, CXCL8, CXCR2, CXCR4, CYP1B1, CYTH4, DAAM2, DENND3, DENND5A, DGAT2, DNAH17, DOK3, DPPA5, DSC2, DUSP1, DYSF, ECM1, EGR1, EGR3, EHD1, ELL, EPGN, EREG, FAM171A2, FAM209A, FCAR, FCGR2A, FGD4, FGR, FLG, FLNA, FOS, FOSB, FOSL2, FPR1, FPR2, FTH1, G0S2, GAB2, GCA, GCK, GCNT7, GK, GK3, GLA, GLT1D1, GLYATL1, GNAT2, GNG2, GP5, GPBAR1, GPCPD1, GPR27, GPR65, GPR84, GSTO2, GYS1, HAL, HAS1, HBA1, HBB, HBEGF, HCAR2, HCAR3, HEPHL1, HK3, HRH2, HSPB8, ICAM3, ICAM4, ICAM5, IER3, IFNK, IFRD1, IL18R1, IL18RAP, IL1A, IL1B, IL1R1, IL1R2, IL1RAP, IL36R, IL4R, IL6R, ITGA5, ITGAD, ITGAM, ITGAX, ITGB3, ITPRIP, IVNS1ABP, JOSD1, KATNBL1, KCNH7, KCNJ15, KCNS1, KIRREL3, KLF2, KLF7, KLK6, KNCN, KRT81, LCP1, LCP2, LIN7A, LIPN, LITAF, LMTK1, LPAR2, LPCAT1, LPCAT2, LRG1, LSMEM1, MAL, MCEMP1, MCF2L2, MCTP1, METRNL, MGAM, MGAM2, MME, MMP25, MMP9, MPP1, MPP3, MRC1, MUC21, MUC22, MUC7, MYZAP, NAMPT, NCF2, NCR1, NDEL1, NECAB2, NEDD9, NFE2L3, NFIL3, NHLH1, NLRC4, NLRP12, NLRP3, NLRP6, NPB, NPHS1, NR1I3, NR4A3, OLR1, OR2B11, OSM, OXSR1, P2RX1, P2RY13, PADI2, PADI4, PAG1, PAPSS2, PCDHB9, PDE2A, PDE4B, PDGFRB, PDLIM7, PFKFB3, PGLYRP1, PGS1, PHACTR1, PHOSPHO1, PIK3R5, PILRA, PLAU, PLAUR, PLB1, PLEK, PLEKHG4B, PLIN4, PLXNC1, PNPLA1, PNPLA3, PNPLA8, PPIF, PPP1R3B, PRDM8, PREX1, PROK2, PTGS2, PTPRE, PTX3, RABGEF1, RASGRP4, RELN, RELT, RFLNB, RGPD2, RGS2, RHCG, RNASE7, RNF149, RNF175, RNF222, RPTN, RTP2, RUBCNL, S100A12, S100A7, SAMSN1, SBSN, SCARF1, SCEL, SCGB3A1, SCN1B, SCN2A, SEC14L6, SEMA6B, SEPTIN14, SERPINA1, SERPINA3, SH2B2, SHE, SIGLEC7, SIRPA, SIRPB1, SIRPB2, SLA, SLC11A1, SLC22A13, SLC24A2, SLC25A37, SLC2A3, SLC45A4, SLC7A5, SLCO4A1, SOCS3, SOD2, SPDYA, SPINK7, SPRR1A, SPRR1B, SPRR2A, SPRR2D, SPRR3, SPTBN4, SRGN, SRSF12, STK10, SWT1, TAGAP, TAS1R1, TEDDM1, TG, TGM3, THBD, TIMP1, TKTL1, TLE3, TLR2, TLR4, TLR8, TMCC3, TMEM121B, TMEM71, TMEM88, TMPRSS11B, TMPRSS11E, TNFAIP6, TNFRSF10C, TNFRSF1B, TNFRSF8, TREM1, TREML2, TREML4, TRIB1, TRIM58, TSPAN16, TULP2, TXNDC2, UNC5A, UPB1, UPP1, VIL1, VNN2, VSIG4, ZEB2, ZFP36, ZNF442, ZSWIM4

Column: JMV-95-0-s001.xlsx-Table_S2-Unnamed_14
Caption: from patients with COVID‐19, published between December 2019 and January 2021 (Supporting Information: Table **Si**)  Supporting information  Click here for additional data file
Genes (211): ACE2, ACOD1, ANXA10, APOL1, APOL3, ATP10A, BACH2, BANK1, BATF2, BATF3, BCL2L14, BOLL, BST2, BTN3A2, BTN3A3, C1QA, C1orf54, C4A, C4B, CAMK4, CCDC194, CCL2, CCL8, CCR5, CD22, CD38, CD72, CD80, CDCA7, CMKLR1, CMPK2, COL4A3, COL5A1, CPLX2, CTLA4, CX3CL1, CXCL10, CXCL11, CXCL13, CXCL14, CXCL9, DDX60, DEFB1, DHX58, DTX3L, EIF2AK2, ENDOD1, EPSTI1, ETV7, EXOC3L4, FAP, FBXO39, FBXO6, FGF23, FPR3, GABBR2, GBP1, GBP4, GDF7, GIMAP4, GIMAP5, GIMAP7, GIMAP8, GRAP, GSDMB, GZMA, GZMB, GZMH, H1-5, H2AC12, H2AC13, H2AC14, H2AC16, H2AC17, H2AC4, H2BC11, H2BC13, H2BC14, H2BC17, H2BC3, H3C10, H3C12, H3C7, H3C8, H4C13, H4C14, HAPLN3, HERC5, HERC6, HESX1, HLA-DOB, HLA-G, ICOS, IDO1, IFI27, IFI35, IFI44, IFI44L, IFI6, IFIH1, IFIT1, IFIT2, IFIT3, IFIT5, IFITM1, IFITM3, IFNG, IGLL5, IL4I1, INMT, IQSEC3, IRF7, ISG15, ISG20, JCHAIN, KCNA3, KCNJ3, KLF15, KLHDC7B, KLRC2, KRT39, LAG3, LAMP3, LAP3, LGALS3BP, LGR6, LKAAEAR1, LRRN2, LY6E, MDK, MGAT3, MMP13, MS4A1, MT2A, MUC13, MX1, MYBL2, NMI, NRSN1, NT5C3A, NUPR1, NUSAP1, OAS1, OAS2, OAS3, OASL, OTOF, P2RX5, PARP12, PARP14, PARP9, PAX5, PCDHA5, PCSK5, PLAAT2, PLLP, PLVAP, PML, PPM1J, PRF1, PRLR, PRRX2, PSMB9, PSME2, PTPRCAP, PTPRO, RAPGEF4, RBM11, RGS16, RHEX, RIGI, RORB, RSAD2, RTP4, RUFY4, SAA2-SAA4, SAA4, SACK1A, SAMD9, SAMD9L, SERPING1, SHFL, SIGLEC1, SLC38A5, SLC43A1, SLC8A2, SLITRK2, SMTNL1, SPATS2L, STAP1, STAT1, TBCE, TBX18, TFEC, TICAM2, TLR3, TNFSF10, TPSAB1, TPSB2, TPX2, TRIM22, TRO, UBD, UBE2L6, UBQLNL, USP18, VAMP5, WARS1, WDR74, XAF1, ZNF302

Column: JMV-95-0-s001.xlsx-Table_S2-Unnamed_16
Caption: from patients with COVID‐19, published between December 2019 and January 2021 (Supporting Information: Table **Si**)  Supporting information  Click here for additional data file
Genes (178): ABHD4, ADAMTS14, ADRM1, AGPAT1, ALDOA, ALOX12, ALOX5AP, ANKRD9, AP2M1, AQP10, ARHGDIA, ATP6V0D1, BIRC5, BSG, C11orf68, C1orf198, CANT1, CARM1, CCDC124, CCNB2, CD82, CDA, CDC20, CDKN1A, CHMP2A, CHPF, CLDN5, CLU, CTIF, CTSA, CTSB, CTSD, CYB5R3, DEDD2, DYNLRB1, E2F2, E2F8, ECH1, ECSIT, EHD1, EPN1, ESAM, ESPL1, FAXDC2, FERMT3, FGF13, FHL2, FKBP8, FLOT2, FOXM1, FTH1, FURIN, GAS2L1, GFI1B, GNA12, GNA15, GP9, GPSM3, GRINA, GTSE1, H1-0, H1-10, H2AX, H2BC12, H2BC5, HDGF, HLA-A, HMGA1, HRH2, HS1BP3, HSPB6, IFI27, IFITM2, ITM2C, JPT1, KAZN, KIF3C, KIFC3, KLC3, KLHDC7B, KLHDC8B, KNL1, LITAF, LMNA, LRPAP1, LSP1, LY6E, LYG1, LYL1, MAF1, MAP2K3, MAPK3, MARCHF2, MCOLN1, MELK, MFN2, MGLL, MICALL1, MMP24OS, MPIG6B, MYBL2, MYD88, MYL9, NAPA, NATD1, NFE2, NHERF1, NINJ1, NLRP12, NRGN, OPRL1, PINK1, PKM, PKMYT1, PLIN3, PLOD1, PNPLA1, POU2AF1, PPDPF, PPP1R18, PRDX2, PRR7, PSMF1, PTGS1, RAB1B, RAC2, RAD23A, RBM38, RETREG2, RHOG, RIMBP3, RNF19B, RNF208, RNPEPL1, S100A11, SEPTIN5, SH2B2, SH3BGRL3, SH3BP5L, SHISA5, SKA1, SLC7A5, SMIM1, SMOX, SNAI3, SPC24, SPI1, ST3GAL2, TANGO2, TGFB1, TGFB1I1, TIMP1, TK1, TKTL1, TNFRSF1B, TNFSF14, TNIP1, TOLLIP, TP53I11, TPX2, TRAPPC1, TREML1, TRIB1, TRIB3, TRIOBP, TROAP, TUBA4A, TUBB4B, UBALD1, UBALD2, UBE2S, VASP, VIL1, WBP2, WDTC1, ZER1, ZNF213, ZNF787

Column: JMV-95-0-s001.xlsx-Table_S2-Unnamed_17
Caption: from patients with COVID‐19, published between December 2019 and January 2021 (Supporting Information: Table **Si**)  Supporting information  Click here for additional data file
Genes (162): A1BG, ACTR6, AK6, ANKRD12, ANXA1, ATG10, ATP5MGL, ATP5MJ, BCL2A1, BDP1, BLOC1S2, BORCS7, BTLA, C20orf203, CAPZA2, CARD16, CCDC82, CCDC88A, CD52, CEP85L, CETN3, CHMP5, CLEC2B, CLEC4D, CLK1, CLK4, COMMD6, COMMD8, COPS2, COX6C, COX7B, COX7C, COXFA4, CSTA, CXCL10, CYP46A1, DBI, DCUN1D4, DNTT, DPM1, EAF2, EEF1B2, EMC2, ESF1, EVI2A, FANCB, FGD6, GIMAP2, GNAI1, H1-3, HAT1, HINT1, HNMT, HS3ST3A1, IGSF23, KBTBD8, KLRB1, KLRC1, KLRC3, KLRF1, KRCC1, LARP7, LPAR6, LSM3, LSM8, LY96, MAN1A2, MIX23, MOB1B, MRPL1, MRPL13, MRPL32, MRPS18C, NDUFA5, NDUFB3, NDUFS4, NEIL3, NFYB, NMD3, NSMCE2, PDCD10, PFDN4, PFDN5, POLR2K, POLR3G, PPIG, PPIL3, PRIMPOL, PSMA4, PSMC6, RAB6C, RAG1, RBIS, REG4, RICTOR, RIDA, RPL11, RPL21, RPL22L1, RPL23, RPL26, RPL27, RPL30, RPL31, RPL34, RPL35A, RPL39, RPL41, RPL6, RPL7, RPL9, RPS15A, RPS17, RPS18, RPS21, RPS24, RPS27, RPS27L, RPS29, RPS3A, RPS6, RPS7, RSL24D1, S100A8, SCOC, SEM1, SH3D19, SKIL, SLC35A1, SNRPE, SNRPG, SNX4, SRP9, SUB1, TAS2R14, TATDN1, TMA7, TMEM126B, TMEM267, TOMM7, TPT1, TRAPPC13, TRAPPC3L, TTC24, TTC33, TTN, TVP23B, TXNDC9, UQCRB, XRCC4, ZBED6, ZCCHC10, ZCWPW2, ZDHHC17, ZFAND1, ZNF117, ZNF181, ZNF267, ZNF292, ZNF302, ZNF799, ZNF91
